Paper: PMC8692443
Source: Rummagene, which extracts columns of genes from supplementary tables. Genes are given as human symbols even where the study used another organism, and not in the table's order.

Column: OBY-30-129-s003.xlsx-Annotation-Protein_names_using_gene_symbol_and_annotation_as_used_in_all_tables; OBY-30-129-s003.xlsx-Annotation-Unnamed_2; OBY-30-129-s003.xlsx-Supplementary_Table1-Unnamed_8; OBY-30-129-s003.xlsx-Supplementary_Table3-Table_S3_Discovery_batch_associations_with_surgery_status_BMI_change_and_BMI_change-adjusted_surgery_status_for_Exam_4_-_Exam_1_change_in_proteins; OBY-30-129-s003.xlsx-Supplementary_Table3-Unnamed_6; and 8 more
Caption: color coded for those that increased or decreased over 12 years (Supporting Information Table **S1**)  Table S1‐S12  Click here for additional data file
Genes (1215): UBC, PDE3A, MATN3, LCORL, H3C1, PRTN3, CFP, HMGB1, RPS7, C3, MST1, BDNF, PCSK7, TACSTD2, SRC, GFAP, NAAA, OLFM4, HIBADH, MMP17, LBP, NCR3, OCIAD1, ETHE1, IL36R, ARTN, SERPINA3, FAM107B, PDE11A, IFNGR2, LRRK2, IL6, SAA1, EPHB4, PPBP, KLKB1, IL18BP, SERPINA1, SCARB2, MMP8, NCR1, SLAMF7, TNFSF14, CAMKK1, NMT1, MSTN, CXCL16, JAM3, NR3C1, ANGPTL3, GDF11, ISLR2, EEF1B2, ICAM1, AMN, CAMK2B, HAT1, IL3, TNFSF15, CAT, CST3, IL1RN, DNAJB1, MMP3, PA2G4, EHMT2, LDHB, ENO2, KEAP1, ADAM9, BCL2A1, TIMP1, HINT1, TFPI, SNRPF, DDX19B, CXCL10, EPHB2, IL17RC, EPOR, WNT7A, DKK4, FASLG, ERAP1, POMC, IGFBP2, TNFSF9, NTRK1, ANG, IL18R1, KLRK1, MATN2, FGF1, COLEC11, IL4R, TNFRSF13C, SPTAN1, NLGN4X, CCL5, FGF2, EPHA5, FOLH1, STAT1, BCAM, IGF1, TLR2, CHST2, TBK1, EDA2R, BOC, GHRL, FGF18, SPINT2, IL1R1, MFRP, PLA2G2E, CD163, SPHK2, GDF15, CA4, PDXK, KIR3DL2, ANGPT4, EGF, RPS3, CD33, MICA, CD244, ING1, PF4, LYPD3, MYBPC1, APOL1, LCMT1, OLR1, PRKCI, PRSS22, CHGA, LEPR, COL23A1, CXCL13, YWHAZ, IGFBP4, RSPO2, ZAP70, S100A4, WIF1, VTN, EIF4G2, PLAU, AZU1, KLK11, PRKCA, CHKB, SPHK1, IL7R, NOG, TFF2, MMP2, CHST15, IL17RB, CXCL6, TGFBR3, IRF1, KDR, DSCAM, MSR1, PIK3CG, RNASEH1, TEC, GDF5, CCL7, WFIKKN2, FLT3, SPINT1, CTSD, PLA2G7, EPHA10, CSF2, EPO, BMP1, DDR2, ICAM2, CTSA, ATP5F1B, SERPINF2, NRG1, IL4, NTF4, IL12RB1, AIP, MBD4, F11, KREMEN2, GFRA2, CCDC80, CCL18, TPO, SCARF2, CXCL8, SERPINE2, HSPD1, SEMA5A, FETUB, GZMH, LGALS7, GREM1, MAPK1, IL6R, STAT3, ANXA1, VCAM1, SECTM1, GRAP2, SET, PRDX1, EPHA2, CCL16, INHBA, CA7, GPNMB, PDGFA, DHH, FGF20, TNF, UBB, CA3, S100A9, IL10, CRISP3, PGD, CTSE, TIE1, SIGLEC6, CDNF, PON1, ACP1, IFNA7, IL33R, LGALS3BP, TNFRSF13B, MPL, MAPKAPK5, SEZ6L2, LDLR, BPI, IGF2R, CNTN1, FGF6, AFP, DKK1, IFNGR1, PIANP, CXCL5, MICB, PPIF, IGFBP3, CCL26, JAM2, BCAR3, PKM, LRRTM1, NXPH1, SPARC, KLK13, AHSG, EPHA1, GOT1, SIRPA, CRELD1, HK2, DYRK3, LAYN, DSC3, CD47, BIRC5, ALB, CD70, PCSK9, AURKB, BMX, CHEK2, GRN, C2, GFRA1, EPB41, PRKCG, ICAM5, CSF1, NCR2, IFNG, COL8A1, CXCL9, CASP3, GPC3, DLL1, CA13, BCL2, AFM, HTRA2, XPNPEP1, DCN, FGF7, ARG1, ENTPD1, OMD, IL22, TNFRSF10D, COL18A1, TYRO3, DKK3, PRKACA, RETN, TGFBI, XRCC6, TNFRSF1B, RPS6KA5, CD5L, GDF2, PRL, CASP10, PDGFB, HNRNPK, IL2RG, BCL6, CCL23, FUT3, CLU, CRLF2, TPI1, UCHL1, LTA, ROBO3, APOB, IL34, CD22, PIAS4, IFNA2, UBE2G2, ADAMTS5, CCL14, ERBB4, CD84, CD48, F7, CAMK2A, EIF4A3, CNTF, HJV, NRP1, TNFRSF4, FGFR2, ACVRL1, DYNLRB1, C7, UFC1, ERBB3, HAAO, ANGPTL4, PRDX5, DPT, CSK, EIF4H, RGMB, KPNA2, PPID, SIGLEC9, KIR2DL4, JAG2, CTSG, SFTPD, KLK12, C5, RET, DDC, IGFBP6, LYVE1, RBM39, ANK2, PPP3R1, CPB2, FCGR1A, NACA, IL37, JAG1, HBEGF, TFF1, CAMK1, BIRC7, PDE7A, HIPK3, STC1, ADSL, BMPR2, KRAS, ISG15, PIGR, ADAMTS15, PGF, PDCD1LG2, CAST, BCL2L2, RAC1, PPY, TNFRSF10A, H2AC25, IL10RA, FSTL3, PI3, CHL1, NBL1, TNFRSF14, HSD17B1, FSTL1, WNK3, ANGPT2, KIT, UBE2N, NGF, UFM1, FGG, SLC25A18, MMP7, FGF19, INSR, SLPI, PLAT, CD38, TFF3, SERPINA6, NTRK3, IL6ST, POSTN, PSMA2, SIGLEC7, CCL4L1, KLK3, CST1, IL1RAP, CHEK1, IFNAR1, RBP4, SNAP25, ESAM, TGFB1, SFN, IL17RA, LGALS8, FLT3LG, TNFRSF8, IL3RA, CD300C, EIF5, IGF1R, SMPDL3A, LGALS3, NME2, IL5, CST6, SYNCRIP, CDC42BPB, SFRP1, CD83, LYZ, VEGFD, CYP3A4, LTA4H, KIRREL3, TNFRSF19, PDE1A, LRP8, HNRNPA2B1, CNTN5, PES1, TPSG1, IGFBP7, IL17B, ERBB2, RNF43, DIABLO, FGFR1, CTSS, PSMA1, PTPN1, HS6ST1, IL17RD, ALCAM, ANXA2, C1R, IL7, VTA1, NAGK, USP25, LMNB1, SCARF1, IL22RA2, FLT4, IL22RA1, CDH3, ACAN, DYNLL1, PDE2A, CLC, PDE5A, CCL13, RPS3A, FAM3B, TPSB2, CXCL11, GPD1, RSPO4, HCK, IL15RA, SERPINE1, MAPT, PTN, DDR1, MDK, HGFAC, BSG, PPIE, KAT6A, CCL17, NID1, FGR, TNFSF4, MAP2K2, ENO1, FGF5, PRSS2, CD86, CXCL12, H2AZ1, BGLAP, XCL1, HK1, GPI, FLRT1, EFNB3, SELP, AGT, ULBP3, CPNE1, MAPKAPK3, PLG, ICOS, CFHR5, MAP2K3, CX3CL1, PDXP, TIMP2, BMPR1A, DKKL1, SLAMF6, SH2D1A, ADAMTS1, BMP6, NTF3, CADM3, GSTA3, RSPO3, TGFB3, CMPK1, SERPINF1, GRK2, BMPER, AGR2, FN1, FABP5, TNFRSF6B, FGF17, ARID3A, GH1, EFNA2, FCGR2A, LSAMP, IGFBP1, BTK, FLRT2, IMPDH1, CD55, HDGFL2, RXFP1, TBP, LRIG3, FGF23, CD93, LY9, ULBP2, CCL8, GZMB, STUB1, TK1, CCL11, CDH5, CKM, REG4, ECE1, PGK1, CTF1, C1QBP, GAS1, RELT, SEMA6B, HPX, FYN, EREG, GSTP1, CAMK2D, SERPINC1, PSME1, MST1R, MMP16, COTL1, CST5, GZMA, SKP1, MBL2, IL10RB, FGF10, YWHAQ, MAPK9, MSN, ABL2, HMGCR, LILRB2, LIFR, TP53, THBS1, IL1A, HDAC8, SMAD3, EDA, IL27RA, CNDP1, NOTCH3, LY86, RTN4R, CA9, BIRC3, F9, PGLYRP1, HSPB1, EDAR, FCGR2B, ESD, CTSC, KYNU, APOE, COLEC12, CCN4, BAD, KRT18, MB, PAPPA, FGF4, CAMK1D, L1CAM, NCAM1, NRG4, NRXN3, CSF3R, VAV1, ANXA6, CCL22, UBE2L3, HMOX2, MUC1, LEP, ENTPD3, TOP1, IL17A, RGMA, FUT5, ALDOA, CKB, MAPK13, BGN, SPOCK1, PRDX6, SERPINA7, IL18RAP, MIA, IL1RAPL2, FGFR4, HSP90AB1, CD27, ENPP7, TYK2, LGALS9, EGFR, LRP1B, CHIT1, CCL28, KNG1, TGM3, FCRL3, AIMP1, SMOC1, DUSP3, LRP1, KLK7, MMP10, BTC, TNFRSF1A, CTSZ, AGER, METAP2, PAK6, MDM2, FGFR3, ELANE, STK17B, RAD51, PEBP1, P4HB, NANOG, LILRB1, OPCML, NOTCH2, IL13, DSG1, ADIPOQ, ICAM3, WFIKKN1, ESM1, FCN1, CCN6, SPP1, GCG, HGF, IL25, SPARCL1, REN, MDH1, CHI3L1, ULBP1, CDH2, ACP5, SOD3, PRSS3, TPT1, FGF8, GPT, THPO, TNFSF13B, UNC5C, DCTPP1, TNFRSF12A, SERPINA10, ANP32B, PTK6, NAPA, PDE9A, TNFRSF21, C9, TNFAIP6, LTBR, LAG3, CFL1, ADAMTS13, FLRT3, KLK8, AKR7A2, HSD17B10, SLITRK5, TF, IL17F, CLEC11A, IMPDH2, ECM1, MATK, RB1, GPC6, C6, AKR1A1, PAK3, CCL24, PDPK1, TNC, ENG, FER, CTSV, CNTFR, GNLY, ROR1, ARSB, MAPK3, NPPB, CHST6, IBSP, PTHLH, SUMO3, NAMPT, SLITRK1, CDKN1B, DAPK2, CD40LG, FAM107A, ACE2, CRK, B2M, CTSH, CD63, TMPRSS15, TXNDC12, TYMS, IL2RA, CXCL1, JUN, TNFRSF11A, LRRTM3, SEMA6A, CRIPTO, CTLA4, ANXA5, RPSA, FCN3, PSPN, JAK2, AK1, BMP7, PCNA, PLA2G10, RPS27A, PDIA3, HRG, HPGD, NOTCH1, PYY, MYC, BID, SELE, SOST, ADM, OAS1, TNFRSF18, FCN2, SNCA, VIP, PARK7, SMAD2, ADCYAP1, IFNL1, MAPK14, IL12RB2, IL20RA, CDON, IDS, METAP1, FGF9, TNFRSF17, KIR3DS1, FAS, CDH12, OSM, VWF, IL2, ADAMTS4, PAK5, SERPIND1, MMEL1, PTPN11, F3, CEBPB, CD209, CRP, CFD, PGM1, SERPINA5, PSME3, PRKCD, IGFBP5, ARSA, APOM, CST2, IL13RA1, MSLN, SELL, CD177, VEGFC, STIP1, GPC5, TNNT2, TNFSF18, YES1, ENTPD5, CCL27, CBX5, IFNB1, PECAM1, HSPA1A, LTF, LGALS4, PTEN, STAB2, CAPG, PSMA6, ABL1, PAFAH1B2, FABP1, CD226, CD274, CCL3L1, MEPE, TGFB2, INS, CRTAM, CSF3, KLK6, ACVR1B, LGMN, YWHAE, HIF1A, SEMA3A, LGALS2, PPIB, EFNA4, TNFSF8, AGRP, PRKCQ, EFNA5, MRC2, EPHB6, CD109, MMP12, HEMK2, LIN7B, H2BC21, CKAP2, APP, CNTN2, RAN, MMP9, TNFSF12, CTSF, IL9, SHC1, CLEC1B, LMAN2, NCK1, CTSB, IL1B, SCGB2A1, CDC37, PIM1, CLEC7A, GPC2, STAT6, ZNRF3, PROS1, SHBG, CFC1, PROK1, BMP10, PRSS27, EFNB1, ARPP19, MAPK8, IL11, RARRES2, GHR, POR, UBE2I, CST7, NUDCD3, PROC, SEMA3E, TNFRSF10B, CCN2, PLCG1, JAML, CYCS, RAC3, GRP, DPP7, CFI, PDE4D, NEGR1, SHH, ATP5PO, GAPDH, TIMP3, IL19, LCK, APOD, RPS6KA3, TPM1, FAM3D, MRC1, LYN, HNRNPAB, NME1, RASA1, BRF1, BCAN, TSLP, F2, APCS, SSRP1, DBNL, PRKCB, NRCAM, PLXNB2, EIF5A, CMA1, IL23R, MET, PFDN5, HP, SCT, IL5RA, KLK4, NRXN1, CSNK2A1, CA10, CA2, CD80, MFGE8, CA6, TGFBR2, ADGRG5, SOD2, CD36, GSN, CCL21, IL24, CCL3, PDGFC, CST4, STX1A, MAPKAPK2, KLK14, DLL4, CNTN4, IFNA10, MED1, DSC2, CNDP2, KPNB1, A2M, NTN1, TLR4, PPA1, CCL2, GFRA3, MAP2K1, SIGLEC14, PLA2G2A, IDE, FRZB, FAP, MPO, FST, VEGFA, SPOCK2, SIGLEC1, PDGFRB, BCL2L1, TPM4, CSF1R, PPIA, SERPINA4, SORCS2, MAPK12, CLEC4M, NTRK2, HMGN1, ASGR1, IL36A, HAMP, TEK, NID2, KLK5, NR1D1, HSPA8, IL1R2, ANGPT1, MIF, CADM1, CHRDL1, SST, EFEMP1, CDH6, IL36B, PLA2G5, AREG, COMMD7, HHLA2, TG, GP1BA, TNFRSF11B, AURKA, GDNF, EIF4EBP2, MCL1, TNFRSF9, SNX4, LTBP4, CDH15, ICOSLG, PRKCZ, PTH, ESR1, ASAH2, MMP14, GP6, MMP13, TPM2, PTPN2, IL20, ITIH4, F10, SERPING1, CCL25, CPE, FTCD, IDUA, PLA2G1B, CASP2, EFNB2, VSIR, CCL19, SIRT2, CFB, GRB2, THBS4, ADGRE2, EPS15L1, MAPK11, CD59, SBDS, APOA1, ACY1, CCL1, PRSS1, HAPLN1, PTPN6, PLK1, SPON1, PLXNC1, IFNL2, PSMD7, CA1, TKT, LPO, CCL15, LUM, H1-2, PDK1, YWHAB, S100A6, MASP1, IL16, CCL20, CALR, PDGFRA, F5, CFH, GDI2, CRYZL1, S100A12, THBS2, ERP29, SOD1, EPHA3, NTN4, AKT2, PLAUR, STK16, IL17D, CD200, KLRF1, AMH, FCER2, PEX5, CD207, CD4, S100A7, GDF9, LCN2, FCAR, CDH1, AMIGO2, ROBO2, HAVCR2, SGTA, CCNB1, PGAM1, PTGS2, CD200R1, FGF16, PRLR, LRPAP1, DCTN2, EFNA3, FGF12, FCGR3B, DNAJC19, AIF1, UNC5D, KIF23, CLIC1, CSRP3, MAP2K4, ADAM12, GCKR, TAGLN2, NSFL1C, REG1A, PTK2, TNFSF11, BST1, MMP1, GNS

Column: OBY-30-129-s003.xlsx-Supplementary_Table6-Table_S6_Surgery-only_associations_of_change_in_71_proteins_with_change_in_BMI_for_each_time_period_2-1_4-2_and_4-1; OBY-30-129-s003.xlsx-Supplementary_Table6-Unnamed_8; OBY-30-129-s003.xlsx-Supplementary_Table6-Unnamed_16
Caption: color coded for those that increased or decreased over 12 years (Supporting Information Table **S1**)  Table S1‐S12  Click here for additional data file
Genes (70): SHBG, IDS, FCN2, BCAN, NTRK3, CNTFR, WFIKKN2, SERPINA4, CCL15, CD200, CCL11, MET, ISLR2, APOM, ROR1, AFM, SERPINC1, TGFBR3, IGFBP2, DDC, GHR, SPP1, UNC5D, MIA, SERPINF1, IGFBP1, CRP, REG1A, SERPING1, CD109, ESM1, OMD, UNC5C, CHL1, TNFAIP6, GHRL, IL1RAP, GRN, WIF1, TFF1, REG4, CTSF, RGMB, ICAM5, BMPR1A, SERPIND1, RTN4R, IL17RB, LSAMP, IGF1R, MMP12, NEGR1, CDH1, PDCD1LG2, TNFRSF17, SPON1, CNTN4, KIT, PIANP, IL1R1, LEPR, LEP, APCS, MPO, ADIPOQ, FAM3B, NCAM1, FGFR1, CNTN1, DKK3
